Paper: PMC6961709
Gene lists read by software from the paper's tables and supplementary files (Rummagene). Names were converted to human gene symbols, whatever the organism studied; row order is not kept.

Column: v1.xml-Table_1-Name
Genes (54): BTLA, CCL1, CCL28, CCL3, CCL4, CCR5, CCR8, CD109, CD14, CD200R1, CD226, CD28, CD37, CD48, CD5, CD53, CD58, CD69, CD7, CD74, CD80, CD86, CD9, CTLA4, CX3CR1, CXCL8, FOXP3, IFNAR1, IFNAR2, IFNG, IFNGR1, IL10, IL11RA, IL12RB2, IL13, IL15, IL16, IL17D, IL18BP, IL1A, IL21R, IL26, IL2RA, IL4, IL5, IL7R, RORC, SOCS2, SOCS3, STAT1, STAT6, TGFBR1, TNFSF13, XCL1
